Paper: PMC7984250
Gene lists read by software from the paper's tables and supplementary files (Rummagene). Names were converted to human gene symbols, whatever the organism studied; row order is not kept.

Column: GCC-60-287-s001.docx-3-Table_4_CLL-specific_nonsynonymous_single_nucleotide_variants_and_splice_site_variants_1
Caption: number variants. Mean coverage of CLL and HCL‐V component was 146x and 123x, respectively (**Supporting Information Tables 1 and 2**)  Appendix S1: Supporting Information  Click here for additional data file
Genes (32): FRZB, PCDH17, TMEM132D, C16orf89, RBM12, TXNDC17, ZFHX3, RP1, SLCO1B3, SNX18, SDR16C5, GRIN3A, ESRRB, SRGN, SLC23A2, ZFP36L1, PDE9A, HDAC1, NCBP2, S1PR3, COLEC12, DLAT, IGF2BP1, MED12, PAPPA2, CHD2, NEBL, SRBD1, PITX3, INCA1, NXF1, FUT8

Column: GCC-60-287-s001.docx-5-Table_6_HCL-V-specific_nonsynonymous_single_nucleotide_variants_and_splice_site_variants_1
Genes (58): RXRB, STRAP, CAGE1, LRCH2, CRB1, NES, ATP8B3, TRIM64C, AEBP2, CAAP1, SPHKAP, RNF17, ANKRD33B, AQP1, MAPK4, EFTUD2, MAGI1, SHISA9, ZWILCH, NOA1, ASIC1, RYR1, NEXMIF, BLTP1, SYT4, TP53, WASHC4, DUSP10, NLRC5, ZPBP, TIPARP, KDM6A, SLC45A2, JMJD1C, UBR5, DNAH5, CRISP3, NEBL, PCDHGA4, RAI1, SMPD1, NR3C1, LRRC7, LONRF1, FAM135B, PLA2G7, EPC2, TESK1, RTN4, DNAH8, CEP250, LARP7, FTHL17, TBXAS1, SPAG16, ACSL3, NRG4, NYAP1

Column: GCC-60-287-s001.docx-7-Table_8_Potential_somatic_or_germline_driver_mutations_present_in_both_diseases_2
Genes (6): TDP2, H1-4, PLK3, ATRX, PRKCB, PMS1
